Paper: PMC13550076
Gene lists read by software from the paper's tables and supplementary files (Rummagene). Names were converted to human gene symbols, whatever the organism studied; row order is not kept.

Column: v1.xml-Table_3-Gene_s
Genes (21): ADIPOQ ADIPOR1 CHEK2 CYP17A1 DENND1A ERBB4 FKBP5 FOXO1 FSHR HOXA10 LEPR LHCGR NRF1 PGR POLG RAB5B SOD2 TFAM THADA TOX3 YAP1
